Paper: PMC10102363
Gene lists read by software from the paper's tables and supplementary files (Rummagene). Names were converted to human gene symbols, whatever the organism studied; row order is not kept.

Column: Table_1.xlsx-Sheet1-ID; Table_1.xlsx-Sheet1-ensembl
Caption: 11 cases in the metastatic group and 63 cases in the non-metastatic group ( **Supplementary Table 1**)  Click here for additional data file
Genes (286): ABCB9 ADAM11 ADGRA3 ADGRB2 ADNP ADORA3 AGRN AIF1L AMH ANKRD13B ARHGAP8 ARHGEF19 ARL3 ASAH2B ASPHD1 ATF5 ATP2A1 ATP5ME B3GNT4 B4GALNT4 BBLN BCAM BCAT2 BDH1 BEND6 BEX3 BIK BIRC5 C11orf52 C12orf57 C19orf18 C19orf73 C1orf122 C1orf210 C6orf52 C8G CADM4 CALML6 CAMK2N2 CAMSAP3 CBX2 CCDC149 CCDC24 CCDC34 CCER2 CCNO CDC20 CDC25A CDC25C CECR2 CFAP144 CGB7 CHAF1B CHCHD5 CHCHD6 CIBAR1 CKS1B CLCN2 CLDN5 CMBL CMSS1 COPRS COPS9 CYP2D6 CYP2W1 DEPDC1 DGCR6 DKKL1 DLX4 DLX5 DLX6 DPCD EBF4 EEF1AKMT4 EFNB3 EIF4EBP1 EN1 ENTREP3 ERICH2 ETNK2 FAH FAM151A FAM181B FAM241B FANCE FAXC FJX1 FKBP4 FOXD3 FOXD4 FOXO6 FRAS1 FUT1 GARIN5A GCAT GCNT1 GCSH GDPGP1 GINS2 GNB1L GP1BB GPR161 GPX4 GRB7 GRTP1 GTF2H3 GTF2IRD1 H1-4 H2AC25 H2BC17 H3C10 H4C3 HES6 HMGB3 HOXA10 HOXA11 HOXA13 HOXC11 HOXC9 HROB HSBP1L1 HSD11B2 HSPE1 IFNL1 IFT54 IGFBP2 IL20RA IL36R IRX6 ITPKA KCNH2 KDF1 KHK KIF2C KIF7 KRT18 KRT8 KRTCAP3 LARP6 LCE1C LCN12 LDOC1 LEMD1 LYPD6 MACROD1 MAIP1 MAPRE3 MARVELD3 MAT1A MATCAP2 MCCC1 MCIDAS MCOLN3 MDK METTL15 MIS18A MKLN1 MRPL23 MRPL30 MTLN MYL6B MZT2B NAPG NDUFS5 NECAB3 NGEF NICOL1 NKX3-1 NPAS1 NT5M NTHL1 NTN5 NUDT8 OBSL1 ODC1 OIP5 ORC1 OVOL2 PACSIN3 PAFAH1B3 PANX2 PAQR6 PARD3 PARPBP PCBD1 PCOLCE2 PCSK4 PEG10 PEX11G PFN2 PHGDH PHLDA3 PIMREG PKIB PLAC8L1 PNCK POLR2I POU5F1 PRDX2 PRR19 PRR36 PRRG2 PRRT1 PRSS8 PSMG1 PSRC1 PVALB PWP2 PXMP2 PYCARD RAB34 RAC3 RAD54L RAMP1 RASD2 RASL10A RAVER2 RBM11 RND2 ROMO1 RRM2 SAC3D1 SCX SEMA4F SEPTIN3 SEZ6L2 SFTPD SH3BGR SIX5 SLC25A4 SLC29A4 SLC4A3 SLC9A4 SMG7 SMIM1 SMO SNRPD2 SPACA9 SPAG16 SPATC1L SPC25 SPINT1 ST14 STAP2 SUV39H2 TBC1D30 TCAP TCF7L1 TEDC2 TEX9 THAP4 TIMM13 TK1 TLCD3A TMEM125 TMEM14A TMEM17 TMEM240 TMEM86B TMSB15C TRAPPC2 TRIM45 TRIP13 TSN TSSC4 TXNRD3 UBE2C UCN ULBP1 UQCC6 VAPB VSIG10 WNT10B WNT3A YBEY ZBTB12 ZDHHC11 ZDHHC11B ZFP30 ZNF165 ZNF233 ZNF428 ZNF518A ZNF546 ZNF711 ZNF771

Column: Table_1.xlsx-Sheet1-symbol
Caption: 11 cases in the metastatic group and 63 cases in the non-metastatic group ( **Supplementary Table 1**)  Click here for additional data file
Genes (288): ABCB9 ADAM11 ADGRA3 ADGRB2 ADNP ADORA3 AGRN AIF1L AMH ANKRD13B ARHGAP8 ARHGEF19 ARL3 ASAH2B ASPHD1 ATF5 ATP2A1 ATP5ME B3GNT4 B4GALNT4 BBLN BCAM BCAT2 BDH1 BEND6 BEX3 BIK BIRC5 C11orf52 C12orf57 C19orf18 C19orf73 C1orf122 C1orf210 C6orf52 C8G CADM4 CALML6 CAMK2N2 CAMSAP3 CBX2 CCDC149 CCDC24 CCDC34 CCER2 CCNO CDC20 CDC25A CDC25C CECR2 CFAP144 CGB7 CHAF1B CHCHD5 CHCHD6 CIBAR1 CKS1B CLCN2 CLDN5 CMBL CMSS1 COPRS COPS9 CYP2D6 CYP2W1 DEPDC1 DGCR6 DKKL1 DLX4 DLX5 DLX6 DPCD EBF4 EEF1AKMT4 EFNB3 EIF4EBP1 EN1 ENTREP3 ERICH2 ETNK2 FAH FAM151A FAM181B FAM241B FANCE FAXC FJX1 FKBP4 FOXD3 FOXD4 FOXO6 FRAS1 FUT1 GARIN5A GCAT GCNT1 GCSH GDPGP1 GINS2 GNB1L GP1BB GPR161 GPX4 GRB7 GRTP1 GTF2H3 GTF2IRD1 H1-4 H2AC25 H2BC17 H3C10 H4C3 HES6 HMGB3 HOXA10 HOXA11 HOXA13 HOXC11 HOXC9 HROB HSBP1L1 HSD11B2 HSPE1 IFNL1 IFT54 IGFBP2 IL20RA IL36R IRX6 ITPKA KCNH2 KDF1 KHK KIF2C KIF7 KRT18 KRT8 KRTCAP3 LARP6 LCE1C LCN12 LDOC1 LEMD1 LYPD6 MACROD1 MAIP1 MAPRE3 MARVELD3 MAT1A MATCAP2 MCCC1 MCIDAS MCOLN3 MDK METTL15 MIS18A MKLN1 MRPL23 MRPL30 MTLN MYL6B MZT2B NAPG NDUFS5 NECAB3 NGEF NICOL1 NKX3-1 NPAS1 NT5M NTHL1 NTN5 NUDT8 OBSL1 ODC1 OIP5 ORC1 OVOL2 PACSIN3 PAFAH1B3 PANX2 PAQR6 PARD3 PARPBP PCBD1 PCOLCE2 PCSK4 PEG10 PEX11G PFN2 PHGDH PHLDA3 PIMREG PKIB PLAC8L1 PNCK POLR2I POLR2J3 POU5F1 PRDX2 PRR19 PRR36 PRRG2 PRRT1 PRSS8 PSMG1 PSRC1 PVALB PWP2 PXMP2 PYCARD RAB34 RAC3 RAD54L RAMP1 RASD2 RASL10A RAVER2 RBM11 RND2 ROMO1 RRM2 SAC3D1 SCX SEMA4F SEPTIN3 SEZ6L2 SFTPD SH3BGR SIX5 SLC25A4 SLC29A4 SLC4A3 SLC9A4 SMG7 SMIM1 SMO SNRPD2 SPACA9 SPAG16 SPATC1L SPC25 SPDYE14 SPINT1 ST14 STAP2 SUV39H2 TBC1D30 TCAP TCF7L1 TEDC2 TEX9 THAP4 TIMM13 TK1 TLCD3A TMEM125 TMEM14A TMEM17 TMEM240 TMEM86B TMSB15B TRAPPC2 TRIM45 TRIP13 TSN TSSC4 TXNRD3 UBE2C UCN ULBP1 UQCC6 VAPB VSIG10 WNT10B WNT3A YBEY ZBTB12 ZDHHC11 ZDHHC11B ZFP30 ZNF165 ZNF233 ZNF428 ZNF518A ZNF546 ZNF711 ZNF771
